Paper: PMC4474865
Source: Rummagene, which extracts columns of genes from supplementary tables. Genes are given as human symbols even where the study used another organism, and not in the table's order.

Column: pone.0128106.s002.docx-0-Gene
Caption: in 48 genes showed nominally significant (p<0.05) associations with at least one histological subtype (**S2 Table**)  Transport pathway SNPs statistically significantly (p<0.05) associated with at least one histopathologic EOC subtype in white-European women.Significant associations are bolded.(DOCX)  Click here for additional data file
Genes (47): UNC5D SERPINA7 MGST1 TSPAN7 IGF1 SLC2A7 KLHL42 SLC9A1 MAGEB18 SLC30A5 SLC44A5 SLC35F3 VLDLR AMACR HEPH SLC30A1 UGT1A5 ABCB7 SLC7A3 SLC28A3 RARB TNFRSF21 POFUT3 BMP4 SLC6A17 S100A7 WFS1 MTHFD1 SLC39A11 SLC13A5 SLC44A3 SLC6A9 ACSL1 ATP5F1A SLC2A4 CDKN2B CYP26B1 ABCF2 MID2 SLC25A43 ECE2 SLC30A6 SLC39A8 ATP2A3 IL6 SLC25A45 SLC30A8
